Paper: PMC11686078
Gene lists read by software from the paper's tables and supplementary files (Rummagene). Names were converted to human gene symbols, whatever the organism studied; row order is not kept.

Column: 41598_2024_83928_MOESM1_ESM.xlsx-A_Raw_count-Gene_names; 41598_2024_83928_MOESM1_ESM.xlsx-B_Normalised_count-Gene_names
Genes (1486): AAAS AARS1 AARS2 AASDHPPT ABCB7 ABCC1 ABCC4 ABCC5 ABCD1 ABCD3 ABCE1 ABCF1 ABCF2 ABRAXAS2 ACACA ACACB ACAD9 ACADM ACAT1 ACIN1 ACLY ACO2 ACOT7 ACOT9 ACP1 ACSL3 ACTL6A ACVR1B ADAM10 ADAM11 ADAM15 ADAM17 ADAM22 ADAM9 ADAMTS1 ADAR ADCY9 ADD1 ADGRA3 ADGRL1 ADGRL2 ADGRL3 ADIPOR1 ADSL AFG3L2 AGPS AGRN AHCY AHSA1 AIMP1 AIMP2 AIP AK1 AK2 AK6 AKAP8 AKAP8L ALCAM ALDH18A1 ALDH1B1 ALDH2 ALDH3A2 ALDOA ALG13 ALG5 ALPL AMOT ANAPC7 ANK3 ANLN ANO6 ANP32E ANTXR1 ANXA11 ANXA5 ANXA6 ANXA7 AP1G1 AP2A1 AP2B1 AP2M1 AP3B1 AP3D1 AP3M1 AP3S1 APC APLP2 APOB APP APRT ARCN1 ARF4 ARF5 ARHGEF2 ARL1 ARL2 ARL3 ARL6IP4 ARPC2 ARPC4 ASCC3 ASIC1 ASNS ASPH ASS1 ATAD3A ATAD3B ATIC ATP11B ATP11C ATP13A1 ATP13A3 ATP1A1 ATP1B1 ATP1B3 ATP2A2 ATP2B1 ATP2B4 ATP5F1A ATP5F1B ATP5F1C ATP5MG ATP5PO ATP6V0A1 ATP6V1A ATP6V1H ATP7A ATRN ATRX ATXN2 ATXN2L BAG4 BAZ1B BCAM BCAP31 BCKDK BCLAF1 BCR BIRC6 BLM BLVRA BMPR2 BMS1 BOLA2 BOP1 BPTF BRD2 BRIX1 BSG BTAF1 BTN2A1 BTN3A1 BUB3 C1orf35 CACHD1 CACNA2D1 CACNA2D2 CACYBP CAD CADM1 CADM4 CALML5 CAMK2D CAND1 CANX CAPRIN1 CAPZB CARM1 CASK CBR1 CBS CBX3 CCAR1 CCAR2 CCDC47 CCNT1 CCT2 CCT3 CCT4 CCT5 CCT6A CCT7 CCT8 CD109 CD151 CD276 CD302 CD44 CD46 CD47 CD55 CD58 CD59 CD81 CD9 CD99L2 CDC37 CDC50A CDC5L CDH1 CDH12 CDH2 CDH3 CDK1 CDK2 CDK4 CDK5 CDON CDSN CEBPZ CELSR1 CELSR2 CEMIP2 CENPV CFAP20 CFL1 CFL2 CHD1 CHD1L CHD4 CHERP CHORDC1 CISD2 CKAP4 CKAP5 CKB CKMT1A CLDND1 CLIC4 CLINT1 CLPB CLTC CLUH CMTR1 CNNM3 CNNM4 CNOT1 CNOT12 CNTN1 CNTNAP1 COCH COIL COL18A1 COL4A2 COL6A1 COLEC12 COLGALT1 COPA COPB1 COPB2 COPG1 COPZ1 COX5B COXFA4 CPD CPM CPNE3 CPOX CPSF1 CPSF7 CPVL CRTAP CS CSDE1 CSE1L CSNK1A1 CSNK2A2 CSPG4 CTBP1 CTNNB1 CTNND1 CTPS1 CTR9 CTTN CWC22 CXADR CYB5R3 CYFIP1 DAG1 DARS1 DARS2 DAZAP1 DBN1 DBT DCAF13 DCAKD DCBLD1 DCBLD2 DCD DCHS1 DCTN1 DDOST DDR2 DDX1 DDX10 DDX17 DDX18 DDX20 DDX21 DDX24 DDX27 DDX39A DDX39B DDX41 DDX46 DDX47 DDX5 DDX50 DDX51 DDX52 DDX54 DDX6 DEK DHCR24 DHCR7 DHFR DHRS7B DHX15 DHX30 DHX36 DHX9 DIAPH1 DICER1 DIP2B DIS3 DLAT DLD DLST DNAAF5 DNAJA1 DNAJA2 DNAJA3 DNAJB11 DNAJB6 DNAJC10 DNAJC7 DNTTIP2 DOCK7 DRG1 DRG2 DSC1 DSC2 DSC3 DSG2 DSP DTL DYNC1H1 DYNLL1 ECE1 ECHS1 EDC4 EDIL3 EEF1B2 EEF1D EEF1G EEF2 EFNA3 EFNB1 EFNB2 EFNB3 EFTUD2 EGFL7 EGFLAM EGFR EIF2AK2 EIF2B3 EIF2B4 EIF2S1 EIF2S2 EIF3A EIF3B EIF3D EIF3E EIF3F EIF3G EIF3L EIF4A1 EIF4A3 EIF4G1 EIF5B EIF6 ELAC2 ELAVL1 ELMOD2 EMB EMC1 EMD EMILIN2 EMILIN3 ENO1 ENPEP ENPP1 EPB41 EPB41L2 EPB41L3 EPHA2 EPHA3 EPHA4 EPHA7 EPHB2 EPHB3 EPHB4 EPRS1 ERBB2 ERGIC1 ERH ERLIN1 ERLIN2 ERO1A ERP29 ERP44 ESYT1 ESYT2 ETF1 ETFA ETFB EWSR1 EXOC4 EXOSC10 F11R F2R FAF2 FAM120A FAM168A FAM168B FAM171A1 FAM171A2 FAM234A FANCI FAR1 FARP1 FARP2 FARSA FARSB FASN FASTKD4 FASTKD5 FAT1 FAT3 FAT4 FAU FBL FBN2 FCF1 FDXR FEN1 FERMT2 FERMT3 FGFR1 FGFR2 FGFR3 FKBP10 FKBP4 FKBP8 FLNA FLNB FLOT1 FLOT2 FLRT3 FLT1 FLT4 FLVCR1 FMR1 FN1 FN3KRP FREM2 FSCN1 FTSJ3 FUBP1 FUBP3 FXR1 FZD1 FZD2 FZD6 FZD7 G3BP1 G6PD GALK1 GANAB GAPDH GART GAS1 GCLM GCN1 GEMIN4 GEMIN5 GEMIN6 GEMIN8 GFM1 GLG1 GLS GMDS GMPS GNAI3 GNAS GNB1 GNL3 GOLIM4 GOLM1 GPATCH4 GPC1 GPC3 GPC4 GPC6 GPHN GPR50 GRPEL1 GSK3A GSK3B GSTK1 GTF2I GTF3C1 GTF3C3 GTF3C5 GTPBP1 GTPBP4 GYS1 H1-0 H1-10 H1-2 H4C1 HACD3 HADH HADHA HADHB HAX1 HBS1L HCCS HCFC1 HDHD5 HDLBP HEATR1 HECTD1 HELLS HK2 HLA-A HLA-B HLA-C HLTF HM13 HNRNPA0 HNRNPA2B1 HNRNPA3 HNRNPAB HNRNPD HNRNPDL HNRNPF HNRNPH1 HNRNPH2 HNRNPH3 HNRNPK HNRNPL HNRNPM HNRNPR HNRNPU HNRNPUL1 HNRNPUL2 HS6ST2 HSD17B10 HSD17B12 HSD17B4 HSDL1 HSDL2 HSP90AA1 HSP90AB1 HSP90B1 HSPA4L HSPA5 HSPA8 HSPA9 HSPB1 HSPD1 HSPG2 HSPH1 HUWE1 HYOU1 IARS1 IARS2 ICOSLG IDH2 IDH3A IDH3B IFNAR1 IFNGR1 IGF1R IGF2BP1 IGF2BP2 IGF2BP3 IGF2R IGSF3 IGSF8 IL1RAP IL6ST ILF2 ILF3 ILK IMMT IMPDH2 INSR IPO4 IPO5 IQGAP1 IRS4 ITCH ITGA1 ITGA2 ITGA3 ITGA4 ITGA5 ITGA6 ITGA7 ITGAV ITGB1 ITGB5 ITPR2 JAM3 JUP KARS1 KCTD12 KHDRBS1 KHSRP KIAA0319L KIAA1549 KIDINS220 KIF11 KIF13B KIF14 KIF22 KIF2A KIF4A KIF5B KIFBP KIRREL1 KIT KLRG2 KPNA1 KPNA2 KPNA3 KPNB1 KPRP KRI1 L2HGDH LAMA1 LAMA3 LAMA4 LAMA5 LAMB1 LAMC1 LAP3 LARP1 LARP4 LARS1 LARS2 LAS1L LBR LDHA LDHB LDLR LEMD3 LGR4 LIG3 LINGO1 LMAN2 LMNA LMNB1 LNPEP LONP1 LRBA LRFN1 LRFN3 LRIG1 LRIG3 LRP1 LRP4 LRP6 LRPAP1 LRPPRC LRRC15 LRRC40 LRRC4B LRRC59 LRRC8A LRRC8B LRRC8C LRRC8D LRRC8E LSR LUC7L2 M6PR MACROH2A1 MACROH2A2 MAGED1 MAGED2 MAGT1 MAP4 MAPRE2 MARCKS MARCKSL1 MATR3 MBOAT7 MCAM MCCC1 MCCC2 MCM2 MCM3 MCM4 MCM5 MCM6 MCM7 MCMBP MDC1 MDN1 MELTF MEPCE MERTK MET MFGE8 MGRN1 MGST1 MIA3 MICA MICB MID1 MKI67 MLEC MMAB MMP15 MMS19 MOGS MOXD1 MPZL1 MRC2 MRE11 MRI1 MRPL23 MRPL9 MRPS11 MRPS17 MRPS18B MRPS2 MRPS22 MRPS26 MRPS34 MRPS5 MSH2 MSH6 MSTO1 MTA2 MTCH2 MTHFD1 MTHFD1L MTPAP MTREX MXRA8 MYADM MYBBP1A MYCBP2 MYH10 MYH9 MYO1B MYO1C MYO1D NAA10 NAA15 NAALAD2 NACA NAE1 NAMPT NAP1L1 NARS2 NAT10 NCAM1 NCAPD2 NCAPD3 NCAPG2 NCAPH NCKAP1 NCLN NCR3LG1 NCSTN NDC1 NDNF NDRG3 NDUFA10 NDUFA9 NDUFB10 NDUFS1 NDUFS7 NECTIN1 NECTIN2 NECTIN3 NEFL NEFM NEK9 NEO1 NF1 NID1 NID2 NKAP NKRF NNT NOC2L NOL10 NOL6 NOL9 NOM1 NONO NOP2 NOP56 NOP58 NOTCH1 NOTCH2 NOTCH3 NPM1 NPTN NRCAM NRP1 NRP2 NRXN1 NRXN3 NSA2 NSDHL NSF NSUN2 NT5DC1 NT5DC2 NTMT1 NTPCR NUCLEOLIN NUDCD2 NUDT16L1 NUMA1 NUP107 NUP133 NUP153 NUP155 NUP160 NUP188 NUP205 NUP210 NUP214 NUP88 NUP93 NUP98 NVL NXF1 OAT OCLN OPA1 ORC5 OSGEP OTUB1 P3H1 P4HA1 P4HB PA2G4 PABPC4 PACC1 PAICS PARK7 PARP1 PARP2 PC PCBP1 PCBP2 PCCA PCCB PCDH1 PCDH10 PCDH17 PCDH19 PCDH20 PCDH7 PCDH9 PCDHGC3 PCK2 PCMT1 PCNA PDCD11 PDCD6IP PDHA1 PDHB PDIA3 PDIA4 PDIA6 PDS5A PEF1 PELO PES1 PFAS PFKL PFKM PFKP PFN1 PFN2 PGAM1 PGAM5 PGAP6 PGD PGK1 PGRMC1 PGRMC2 PHB1 PHB2 PHF6 PHGDH PICALM PIEZO1 PIGT PKM PKN2 PKP1 PKP2 PLEKHA5 PLK1 PLS3 PLXDC2 PLXNA1 PLXNA2 PLXNA3 PLXNB2 PLXND1 PML PMPCB PNKP PNN PODXL PODXL2 POGZ POLD1 POLD2 POLD3 POLDIP2 POLDIP3 POLR1C POLR2A POLR2B POLR2H POLR3D POLRMT POR PPAN PPIA PPIB PPIC PPM1G PPME1 PPP2R1A PPP6C PRAF2 PRC1 PRDX1 PRDX2 PRDX3 PRDX4 PRDX5 PRDX6 PREB PREP PRKCSH PRKDC PRNP PROCR PRP4K PRPF19 PRPF4 PRPF40A PRPF6 PRPF8 PRPS1 PRRC2A PRRC2C PRRT4 PSEN1 PSMA4 PSMA5 PSMA6 PSMB5 PSMC1 PSMC2 PSMC3 PSMC4 PSMC5 PSMC6 PSMD11 PSMD12 PSMD13 PSMD14 PSMD2 PSMD3 PSMD4 PTBP1 PTCD3 PTDSS1 PTGES3 PTGFRN PTK7 PTPN1 PTPN11 PTPRA PTPRD PTPRF PTPRG PTPRJ PTPRK PTPRM PTPRS PTPRU PTRH2 PVR PWP2 PXDN PYCR3 RAB10 RAB13 RAB14 RAB21 RAB2A RAB5C RAB7A RACK1 RAD21 RAD50 RALY RAN RANBP1 RANBP2 RANGAP1 RAP1B RARS1 RAVER1 RBBP6 RBM14 RBM15 RBM25 RBM28 RBM34 RBM39 RCC1 RCC2 RCN1 RCN2 RDH11 RECK RFC1 RFC2 RFC3 RFC4 RFC5 RHEB RHOT2 RIF1 RNH1 RO60 ROBO1 ROBO2 ROR1 ROR2 RPA1 RPF2 RPL10 RPL10A RPL11 RPL12 RPL13 RPL13A RPL14 RPL15 RPL17 RPL18 RPL18A RPL19 RPL21 RPL22 RPL23 RPL23A RPL24 RPL27 RPL27A RPL28 RPL3 RPL30 RPL31 RPL32 RPL34 RPL35 RPL35A RPL37A RPL38 RPL4 RPL5 RPL6 RPL7 RPL7A RPL7L1 RPL8 RPL9 RPLP2 RPN1 RPN2 RPS10 RPS11 RPS12 RPS13 RPS14 RPS15A RPS16 RPS18 RPS2 RPS20 RPS21 RPS23 RPS24 RPS25 RPS27 RPS27L RPS28 RPS3 RPS3A RPS4X RPS5 RPS6 RPS6KA3 RPS7 RPS8 RPS9 RPSA RRAS2 RRBP1 RRP12 RRP1B RRP7A RSL1D1 RTCA RTCB RTN1 RTN4 RTN4R RTN4RL2 RUVBL1 RUVBL2 SACM1L SAFB SAP18 SAR1A SBDS SCAMP3 SCAMP4 SCARB1 SCARF2 SCRIB SDC2 SDC3 SDC4 SDCBP SDK1 SDK2 SEC16A SEC22B SEC23A SEC23IP SEC24C SEC31A SEC63 SEMA4B SEMA4C SEMA4D SEMA6A SENP3 SERINC1 SERPINH1 SETD2 SEZ6L2 SF1 SF3A1 SF3A2 SF3B1 SF3B3 SF3B6 SFN SFPQ SFXN1 SHISA2 SHISAL2B SHMT2 SLC12A2 SLC12A7 SLC16A1 SLC16A10 SLC16A7 SLC19A1 SLC19A2 SLC19A3 SLC1A4 SLC1A5 SLC20A2 SLC22A23 SLC22A5 SLC23A2 SLC25A1 SLC25A10 SLC25A11 SLC25A13 SLC25A3 SLC25A5 SLC25A6 SLC26A2 SLC27A4 SLC29A1 SLC2A1 SLC2A12 SLC30A1 SLC31A1 SLC35B2 SLC38A1 SLC38A2 SLC39A10 SLC39A14 SLC39A6 SLC3A2 SLC43A1 SLC44A1 SLC44A2 SLC4A2 SLC4A4 SLC4A7 SLC5A3 SLC5A6 SLC6A11 SLC6A15 SLC6A4 SLC6A8 SLC6A9 SLC7A1 SLC7A11 SLC7A2 SLC7A3 SLC7A5 SLC7A6 SLIT2 SLITRK3 SLITRK5 SLK SMARCA4 SMARCA5 SMC1A SMC2 SMC3 SMC4 SMCHD1 SMN1 SMOC1 SMPDL3B SND1 SNRNP200 SNRNP70 SNRPA1 SNRPD1 SNRPD3 SNRPF SNU13 SNX27 SON SORL1 SORT1 SPCS3 SPTLC1 SQSTM1 SREK1IP1 SRM SRP68 SRP72 SRP9 SRPK1 SRPRA SRPRB SRRM2 SRRT SRSF1 SRSF3 SRSF6 SRSF7 SRSF9 SSRP1 STAU1 STEAP2 STEAP3 STIP1 STOML2 STRAP STT3A STT3B STX12 STXBP3 SUCLA2 SUCLG1 SUCLG2 SUGP2 SUMO1 SUN1 SUPT16H SURF4 SURF6 SUSD5 SUZ12 SYNCRIP SYNGR2 SYPL1 TALDO1 TARDBP TARS1 TARS2 TASOR TBC1D15 TBL2 TBL3 TCOF1 TCP1 TECR TENM3 TEX10 TEX264 TFRC TGFBR1 TGFBR3 THEM6 THOC2 THUMPD1 TIMM29 TIMM44 TIMM50 TIMP3 TIPRL TKT TLN1 TM9SF2 TM9SF3 TMED10 TMED9 TMEFF1 TMEM11 TMEM132A TMEM132E TMEM161A TMEM205 TMEM209 TMEM231 TMEM263 TMEM33 TMPO TMX1 TNFRSF10B TNPO1 TOE1 TOMM22 TOMM40 TOMM70 TOP1 TOP2A TOP2B TOR1AIP1 TP53 TP53BP1 TPBG TPI1 TPR TRAF7 TRAP1 TRHDE TRIM25 TRIM28 TRIM35 TRIP12 TRIP13 TRMT10C TRMT1L TRPM7 TRRAP TRUB1 TSFM TSG101 TSLIG3A TSPAN14 TSPAN6 TSR1 TTLL12 TUBA1C TUBB TUBB2A TUBB2B TUBB4A TUFM TWF2 TXN TXNDC5 U2AF1 U2SURP UBA1 UBA2 UBA3 UBAP2 UBAP2L UBE2M UBE2O UBE3C UBR4 UBTF UCHL5 UCK2 UGGT1 ULBP2 ULBP3 UNC5B UPF1 UQCR10 UQCRC1 UQCRC2 UQCRQ USO1 USP10 USP14 USP7 USP9X UTP18 UTP20 VAMP7 VAPB VARS1 VCAN VCP VDAC1 VDAC2 VDAC3 VIM VLDLR VPS26A VPS35 VTA1 WARS1 WDHD1 WDR1 WDR3 WDR36 WDR46 WDR6 WDR75 WDR77 WLS WNT5A WRNIP1 WWP2 XPO1 XPO5 XPO7 XPOT XPR1 XRCC1 XRCC5 XRCC6 XRN1 XRN2 YARS1 YARS2 YBX1 YEATS2 YES1 YLPM1 YTHDC1 YTHDC2 YWHAB YWHAE YWHAH YWHAQ YWHAZ ZC3H11A ZC3HAV1 ZC3HAV1L ZCCHC17 ZDHHC5 ZFR ZMYM3 ZNF236 ZNF326 ZNF703 ZW10 ZZZ3

Column: 41598_2024_83928_MOESM1_ESM.xlsx-C_log2Control-Serotonin_0_5-Gene_names
Genes (179): ABCC4 ACAT1 ADIPOR1 AHCY AMOT APOB APRT ASNS ATIC ATP11B ATP11C ATP1A1 ATP1B1 ATP1B3 ATP2A2 ATP2B1 ATP5F1C BAG4 BCAM BMS1 CACNA2D2 CAD CANX CBR1 CD46 CD47 CD59 CD81 CD9 CD99L2 CDC50A CHORDC1 CKAP4 CLDND1 CNTN1 COLGALT1 CYB5R3 DDX20 DDX41 DHX30 EDC4 EFTUD2 EMB EPHB4 ERP29 ERP44 ESYT1 ETFA F11R FAF2 FAM168A FAM168B FBL FLNA FLOT1 FLT4 FLVCR1 FN1 FUBP1 GANAB GEMIN4 GEMIN5 GPC6 GPR50 GTF2I GTPBP4 HACD3 HNRNPA0 HNRNPA2B1 HNRNPA3 HNRNPAB HNRNPD HNRNPDL HNRNPM HNRNPUL1 HSD17B4 HSP90B1 HSPA5 ILF2 ILF3 IMMT ITGA5 ITGA6 LAS1L LBR LIG3 LMAN2 LRRC8D LSR MCM2 MDC1 MERTK MKI67 MTHFD1 MYADM MYO1B NCAM1 NCSTN NDNF NEFL NEFM NID2 NOP2 NOP58 NOTCH3 NSA2 NSDHL NUP155 NUP98 PACC1 PCDH19 PCDH7 PDCD11 PDCD6IP PDHA1 PDHB PDIA3 PDIA4 PGAM5 PODXL POR PRPF8 PSEN1 PTGES3 PTPN11 PTPRJ RAD50 RANBP2 RANGAP1 RBM14 RFC2 RFC3 ROBO1 ROR2 RPL17 RPL35A RTCB RTN4RL2 SCAMP4 SEC22B SEMA4C SERPINH1 SLC19A2 SLC25A10 SLC30A1 SLC38A2 SLC4A4 SLC4A7 SLC6A15 SLC6A4 SLC7A1 SLC7A2 SLC7A3 SLITRK5 SMC3 SMN1 SMPDL3B SRP68 SRPRB SRRM2 SRSF9 STEAP3 STT3A SUCLG1 SYPL1 TLN1 TMX1 TOP1 TP53 TPBG TRMT10C TSPAN14 TTLL12 UBAP2L UPF1 WDR6 YEATS2 ZDHHC5 ZNF326

Column: 41598_2024_83928_MOESM1_ESM.xlsx-D_log2DzPEG-Serotonin_0_5-Gene_names
Genes (139): ACAT1 ACLY ADIPOR1 AKAP8L ALDH1B1 AMOT AP3B1 APRT ASNS ATAD3B ATP11B ATP1B1 ATP1B3 ATP2A2 ATP2B1 ATP5F1C BAG4 BMS1 BUB3 CACYBP CAD CANX CBR1 CD47 CD59 CD81 CD9 CHD1 CHD4 CKB CNTN1 COPB1 CTTN CYB5R3 DARS2 DDX20 DDX41 DHX30 EDC4 EFTUD2 EIF3B EMB ERLIN2 ESYT1 ETFA FAF2 FAM120A FAM168A FAM168B FBL FBN2 FLOT1 FLOT2 FN1 GANAB GCN1 GEMIN4 GEMIN5 GPC6 GPR50 GTF2I HACD3 HNRNPA0 HNRNPA2B1 HNRNPA3 HNRNPAB HNRNPD HNRNPDL HNRNPF HNRNPH1 HNRNPUL1 HSD17B12 HSD17B4 HSPH1 ILF2 ILF3 IMMT LARP1 LAS1L LBR LIG3 LRP4 LRPPRC LRRC8D MACROH2A2 MCM2 MCM4 MDC1 MERTK MKI67 MYADM MYO1B NDNF NEFL NID2 NOP2 NT5DC1 NUP155 NUP98 PCDH19 PDCD11 PDHB PDIA3 PDIA4 PFKL PGAM5 PRPF6 PSMD3 PTK7 PTPN11 PYCR3 RANBP2 RBM14 ROBO1 RPL17 SEC23A SLC25A10 SLC30A1 SLC38A2 SLC39A14 SLC4A7 SLC6A15 SLC6A9 SLC7A3 SMC3 SMN1 SMPDL3B SRM SRP68 SRRM2 STOML2 SYPL1 TLN1 TUBA1C UBAP2L UPF1 YEATS2 ZDHHC5 ZNF326

Column: 41598_2024_83928_MOESM1_ESM.xlsx-E_Proteins_rescued_by_Dz-PEG-Gene_names
Genes (99): ACAT1 ADIPOR1 AMOT APRT ASNS ATP11B ATP1B1 ATP1B3 ATP2A2 ATP2B1 ATP5F1C BAG4 BMS1 CAD CANX CBR1 CD47 CD59 CD81 CD9 CNTN1 CYB5R3 DDX20 DDX41 DHX30 EDC4 EFTUD2 EMB ESYT1 ETFA FAF2 FAM168A FAM168B FBL FLOT1 FN1 GANAB GEMIN4 GEMIN5 GPC6 GPR50 GTF2I HACD3 HNRNPA0 HNRNPA2B1 HNRNPA3 HNRNPAB HNRNPD HNRNPDL HNRNPUL1 HSD17B4 ILF2 ILF3 IMMT LAS1L LBR LIG3 LRRC8D MCM2 MDC1 MERTK MKI67 MYADM MYO1B NDNF NEFL NID2 NOP2 NUP155 NUP98 PCDH19 PDCD11 PDHB PDIA3 PDIA4 PGAM5 PTPN11 RANBP2 RBM14 ROBO1 RPL17 SLC25A10 SLC30A1 SLC38A2 SLC4A7 SLC6A15 SLC7A3 SMC3 SMN1 SMPDL3B SRP68 SRRM2 SYPL1 TLN1 UBAP2L UPF1 YEATS2 ZDHHC5 ZNF326

Column: 41598_2024_83928_MOESM1_ESM.xlsx-F_log2Serotonin-Control_0_5-Gene_names
Genes (17): ALDOA ARPC4 BSG DCD DSP EIF4G1 H1-2 JUP LMNA MARCKSL1 PCNA PPIA RPS18 RPS3A SFN YWHAB YWHAZ
